Paper: PMC7187706
Gene lists read by software from the paper's tables and supplementary files (Rummagene). Names were converted to human gene symbols, whatever the organism studied; row order is not kept.

Column: ACN3-7-486-s001.docx-0-L1CAM
Caption: by utilizing a targeted resequencing panel covering the 76 genes associated with HSP (Table **S1**)  Table S1 . The gene list of the targeted resequencing panel. Table S2 . The spinal cord diameters measured by the 2 investigators. Table S3. Comparison of clinical profiles between the patients with CYP7B1 homozygous p. R112* mutation and those with other genotypes (including data from Schӧls et al.)  Click here for additional data file
Genes (22): WASHC5 SPG21 CYP7B1 PLP1 NIPA1 BSCL2 DDHD1 SPG11 DSTYK RTN2 ERLIN2 SPAST ATL1 SLC16A2 SPG7 KIF5A ZFYVE26 ALDH18A1 KIF1A HSPD1 B4GALNT1 SPART

Column: ACN3-7-486-s001.docx-0-REEP1
Genes (20): AP4M1 KIF1C TFG PNPLA6 AP5Z1 DDHD2 AP4E1 AP4S1 NT5C2 FA2H TECPR2 USP8 VPS37A GJC2 GBA2 CYP2U1 AP4B1 WDR48 SLC33A1 ZFYVE27

Column: ACN3-7-486-s001.docx-0-ARL6IP1
Genes (22): BICD2 CPT1C ATP13A2 UCHL1 REEP2 MARS1 ERLIN1 KCNA2 IFIH1 MAG RAB3GAP2 LYST ENTPD1 FARS2 IBA57 PGAP1 TPP1 AMPD2 ARSI CAPN1 ZFR FLRT1

Column: ACN3-7-486-s001.docx-0-MTTI
Genes (5): SELENOI MT-CO3 RETREG1 CCT5 MT-ND4
